Paper: PMC9509602
Source: Rummagene, which extracts columns of genes from supplementary tables. Genes are given as human symbols even where the study used another organism, and not in the table's order.

Column: 12967_2022_3639_MOESM2_ESM.docx-0-Sample
Caption: The information of quality control during sequencing is showed in Additional file **2**  Additional file 2: Table S2. Sequencing information summary: number of raw reads, enzyme reads, and clean reads and percentage of enzyme reads and clean reads
Genes (32): BBS9 C12orf57 C2 C3 C4A C5 C6 C7 C9 FAU NUCLEOLIN PLAC8 POLR3H PSMD1 RPS13 RPS15 RPS16 RPS17 RPS18 RPS19 RPS20 RPS21 RPS23 RPS24 RPS25 RPS26 RPS27 RPS28 RPS29 RPS5 SUPT20H TBL1XR1
